Paper: PMC9671117
Source: Rummagene, which extracts columns of genes from supplementary tables. Genes are given as human symbols even where the study used another organism, and not in the table's order.

Column: skac292_suppl_supplementary_table_s1.xlsx-Sheet1-gene_name
Caption: Click here for additional data file
Genes (38): AKT3, ANGPT4, AREG, BRCA1, COL1A2, COL6A5, CSF3R, FGF21, FGF22, FGF5, FGF7, FGFR1, FGFR4, FOXO3, GNB3, GNG4, IL7R, ITGA2B, ITGA3, ITGA7, ITGB4, ITGB7, LAMB2, LPAR3, PCK2, PDGFA, PIK3CD, PIK3R6, PKN3, PPP2R1B, PPP2R3B, SPP1, TGFA, THBS1, TNN, TNXB, VEGFB, VEGFC
